Gene lists read by software from the paper's tables and supplementary files (Rummagene). Names were converted to human gene symbols, whatever the organism studied; row order is not kept.

Genes (6): NR5A2, XPO4, IKZF1, BARD1, DGKI, RSRC1
Column: v1.xml-Table_3-Gene

Paper: PMC3559028
